Paper: PMC9886283 (part 91 of 238)
Gene lists read by software from the paper's tables and supplementary files (Rummagene). Names were converted to human gene symbols, whatever the organism studied; row order is not kept.

Column: Table1.XLSX-target_module_dn_symbol-Unnamed_45
Caption: Click here for additional data file
Genes (2311): AAMP AASS ABCB9 ABCD3 ABCF3 ABHD18 ABI3BP ACACA ACAP2 ACAT2 ACE ACKR4 ACLY ACTB ACTG2 ACTL6B ACTN1 ADA2 ADAM30 ADAMTS1 ADAMTS2 ADAMTS6 ADCY2 ADCY3 ADGRE5 ADGRF5 ADH5 ADI1 ADIPOR2 ADISSP ADK ADNP ADNP2 ADRB1 ADSS2 AFF4 AFG3L2 AGA AGAP2 AGBL2 AGBL5 AGER AGO1 AGPAT4 AJAP1 AK1 AK2 AK5 AKAP10 AKAP7 AKR1B1 AKR7A2 AKR7A3 AKT1 AKTIP ALAD ALAS1 ALDH2 ALDOA ALG3 ALG5 ALMS1 ALOXE3 AMD1 AMOT AMPD1 ANAPC2 ANGPT1 ANGPT2 ANKH ANKHD1 ANKRD10 ANKRD27 ANKS1A ANO2 ANP32B ANP32E ANXA1 ANXA3 ANXA6 ANXA7 AOX1 AP2B1 AP2M1 AP2S1 APBA3 APBB1 APBB1IP APBB3 APEX1 APMAP APOBEC2 APOD APP APPL2 APRT APTX AQP5 ARAF ARC ARFGEF1 ARFIP2 ARG2 ARHGAP1 ARHGAP22 ARHGDIA ARHGDIB ARHGEF2 ARHGEF7 ARID4A ARK2N ARL1 ARL2 ARL3 ARL4C ARL6IP1 ARL6IP4 ARL6IP5 ARMCX4 ARMCX6 ARMH3 ARNT2 ARPC1A ARPC5 ARPC5L ARPP19 ARRB1 ASB1 ASB6 ASB8 ASB9 ASCC3 ASF1B ASGR1 ASPH ASS1 ATF1 ATF4 ATF5 ATF6 ATF7IP ATMIN ATP13A1 ATP1A3 ATP1B1 ATP1B3 ATP2A3 ATP2B4 ATP5IF1 ATP5MC1 ATP5MJ ATP5PD ATP6V0B ATP6V0E1 ATP6V0E2 ATP6V1C1 ATP6V1D ATP6V1H ATP8A1 ATRNL1 ATXN1 ATXN7 AUH AUNIP AURKA AURKAIP1 AURKB AXL AZIN1 B2M B3GALT4 B3GNT3 B4GALNT1 B4GALT6 B4GAT1 BACH1 BACH2 BAD BAG3 BAG4 BAIAP2 BANF1 BAX BAZ1A BAZ1B BBC3 BBIP1 BBS10 BBS9 BCAM BCAS3 BCL11A BCL2L11 BCL2L14 BCL7B BCL7C BDH2 BECN1 BEGAIN BEND5 BEST1 BICD1 BIRC5 BLMH BLTP2 BMI1 BMPR1A BNC2 BNIP3 BNIP3L BOLA1 BOP1 BORA BPHL BRD2 BRD3 BRD3OS BRD8 BRF2 BRPF1 BRWD1 BTN3A1 BUB1 BUD23 BUD31 C11orf58 C11orf68 C14orf132 C1D C1GALT1 C1QA C1QBP C1orf174 C21orf91 C2CD5 C2orf68 C2orf72 C5orf15 C8orf33 CA4 CAB39 CACFD1 CACNA2D1 CACNG2 CACYBP CADM3 CALCOCO1 CALML4 CALU CAMK2N1 CAMKV CAMP CAMSAP2 CAND1 CAND2 CANT1 CANX CAP1 CAPN11 CAPNS1 CAPRIN1 CAPRIN2 CARD9 CARHSP1 CASC3 CASP3 CASP8 CASQ1 CASS4 CAST CAV1 CBLC CBLL1 CBLN1 CBX3 CBX5 CCDC106 CCDC177 CCDC22 CCDC85B CCK CCKBR CCL11 CCL21 CCNA2 CCNB2 CCNE2 CCNF CCNG1 CCT5 CCT6A CCT7 CD151 CD22 CD300C CD320 CD36 CD40 CD44 CD52 CD55 CD59 CD84 CD9 CDC123 CDC20 CDC25A CDC25B CDC37 CDC42 CDC45 CDC6 CDC7 CDCA3 CDCA8 CDCP1 CDH22 CDH4 CDH9 CDK1 CDK10 CDK2 CDK20 CDK4 CDK5RAP2 CDK6 CDKL1 CDKL3 CDKN1A CDKN2B CDKN3 CEBPB CEBPD CELSR1 CELSR3 CEMIP2 CENPA CENPB CENPQ CENPT CEP112 CEP152 CEP170 CEP76 CEP97 CERK CES2 CETN2 CETN3 CFDP1 CFP CHD3 CHERP CHL1 CHM CHMP1B CHMP2B CHMP3 CHMP4A CHMP6 CHMP7 CHRDL1 CHST1 CHST12 CHTOP CHUK CIITA CILP CINP CISH CIT CKAP5 CKB CLCN6 CLDN18 CLDN7 CLDND1 CLEC2B CLEC4A CLEC5A CLIC1 CLIC4 CLIP3 CLN3 CLP1 CLTB CLTC CMA1 CMC2 CMTM6 CNDP2 CNGA1 CNNM2 CNOT1 CNOT7 CNOT9 CNP CNTLN COA1 COASY COG2 COG4 COIL COL17A1 COL3A1 COL4A2 COL5A3 COLQ COPB2 COPS4 COPS7A COPZ1 COQ9 CORO1C COTL1 COX15 COX6B1 COX8A CPE CPNE1 CPNE3 CPSF4 CPSF6 CPTP CRABP2 CRADD CRBN CRHBP CRHR1 CRISP2 CRISPLD2 CRK CRMP1 CRTAP CRYBG2 CRYZ CSDC2 CSE1L CSK CSNK1A1 CSNK1G2 CSNK2A2 CSPG4 CSPP1 CSRNP2 CSRP1 CST3 CSTPP1 CTCF CTNNA1 CTNNB1 CTNND1 CTPS1 CTR9 CTSD CTSK CTSL CTSO CUL2 CUL4B CX3CR1 CXCL6 CXCL9 CXCR6 CYB5B CYB5R3 CYBA CYC1 CYCS CYFIP2 CYP1B1 CYP20A1 CYP27A1 CYP2C9 CYP2D6 CYP4F11 CYP7A1 CYP7B1 CZIB DAAM2 DAG1 DAGLA DAP DAPP1 DARS1 DBF4 DCAF17 DCK DCLRE1A DCPS DCTD DCTN2 DCTPP1 DCXR DDIT4 DDO DDX10 DDX18 DDX39A DDX3Y DDX42 DECR1 DEF6 DEK DENND1B DENND1C DENND2A DENR DERA DERL2 DFFA DGCR2 DHX15 DHX16 DHX38 DHX57 DHX9 DIAPH2 DIO3 DIPK1A DKK1 DLAT DLD DLGAP1 DLGAP5 DLX5 DMAC2 DNAAF5 DNAI7 DNAJA3 DNAJB1 DNAJB4 DNAJB5 DNAJB9 DNAJC1 DNAJC17 DNAJC28 DNAJC4 DNAJC9 DNM1 DNM1L DNPH1 DOK3 DOLK DPEP2 DPF3 DPH2 DPYSL2 DPYSL3 DRAP1 DRC11 DRG2 DRICH1 DSCC1 DSG3 DSN1 DSTYK DTL DTYMK DUSP11 DUSP3 DUSP6 DYNLL1 DYNLT3 E2F1 E2F2 E2F4 EBF2 EBNA1BP2 EBP ECH1 ECHDC1 ECT2 EDF1 EDN1 EEF1D EEF2 EFCAB14 EFHD2 EFNA3 EFNA4 EFNB1 EFR3A EFS EGF EHBP1L1 EHF EIF1 EIF2S3 EIF3B EIF3E EIF3F EIF3K EIF3L EIF4EBP1 EIF5 ELK3 ELMO3 ELOA ELOVL6 ELP1 EMC6 EMC9 EMX2 EN1 ENDOD1 ENO1 ENO2 ENOPH1 ENOSF1 ENTPD7 ENTREP2 EP300 EPAS1 EPB41L2 EPB41L5 EPM2A EPRS1 ERAL1 ERBB2 ERBB3 ERBB4 ERCC1 ERCC2 ERCC8 ERG28 ERGIC3 ERH ERI3 ERICH1 ERN1 ERO1B ERP29 ERP44 ESD ESM1 ESR2 ESRRG ETF1 ETFB ETNK1 EVI2A EVPL EWSR1 EXOG EXOSC2 EXOSC4 EXOSC8 EXT1 EXTL3 EZH1 EZH2 EZR FA2H FAAH FAAP100 FABP5 FAF1 FAM114A2 FAM120A FAM131B FAM162A FAM171A1 FAM216A FAM222B FAM50A FANCG FANCI FAR2 FARSA FASTKD2 FAT4 FAU FBL FBXL14 FBXO21 FBXO40 FBXO5 FCER1G FCGR2A FCGR2B FCHSD2 FCN1 FCN3 FDFT1 FEM1B FERMT1 FEZF2 FFAR3 FGF14 FGF5 FGF9 FGFR1 FH FHL3 FICD FILIP1L FIRRM FKBP14 FKBP3 FKRP FLNA FLOT2 FLRT3 FLT1 FLT3LG FOSL1 FOXA2 FOXE1 FOXG1 FOXM1 FOXO3 FOXO4 FOXRED2 FPR3 FRAT2 FRG1 FRMD4A FRMD4B FRMPD1 FRY FTL FTSJ1 FUBP1 FUS FUT1 FUT3 FYCO1 FZD1 FZD9 G0S2 G3BP1 G3BP2 GAA GABBR2 GABPA GABRA4 GABRD GABRG2 GABRG3 GAD2 GADD45A GADD45GIP1 GAGE1 GALNT12 GALNT7 GATA2 GATA6 GBX2 GCK GCLC GCN1 GCNT1 GDF15 GDI2 GEMIN2 GEMIN6 GET1 GFOD2 GFPT1 GFUS GGA2 GGCT GGNBP2 GGT5 GHITM GID4 GINS1 GINS2 GJA1 GJA5 GJC1 GLB1 GLO1 GLRX3 GMDS GMFG GMNN GMPPA GNAI2 GNAS GNB2 GNB5 GNG11 GNL2 GNLY GNPDA1 GNS GOLGA1 GOLGA7 GOLGA8A GOLPH3 GOLT1B GPATCH2L GPBP1L1 GPC5 GPD1L GPLD1 GPM6A GPN1 GPN2 GPNMB GPR132 GPR143 GPR161 GPR162 GPR20 GPR22 GPR3 GPR85 GPS1 GPX1 GPX2 GRAMD1B GRAMD1C GRB10 GRB7 GRHPR GRK3 GRM3 GRN GRSF1 GRWD1 GSAP GSS GSTK1 GSTM4 GTF2A2 GTF2E1 GTF2E2 GTPBP1 GYS1 H1-2 H2AC13 H2AC25 H2BC12 H2BC21 H6PD HACD3 HADH HAPLN1 HAPLN2 HAT1 HAUS4 HBP1 HDAC1 HDAC2 HDDC2 HEATR1 HEATR6 HELZ HES2 HGF HGH1 HHAT HIC2 HIF1A HIGD2A HIPK2 HIPK3 HJURP HK1 HK2 HLA-DQB1 HLA-E HLX HMBS HMG20B HMGA1 HMGB3 HMGCL HMGCS1 HMGN2 HMOX1 HNRNPA2B1 HNRNPDL HNRNPF HNRNPUL1 HOXA10 HOXA5 HOXB2 HOXB3 HOXD3 HPD HPRT1 HPS1 HPS4 HRH3 HS2ST1 HSD11B2 HSD17B10 HSD17B4 HSP90AA1 HSPA14 HSPA2 HSPA5 HSPA8 HSPB1 HSPD1 HSPG2 HYI IARS2 IBTK ICAM3 ICMT IDH1 IDO1 IDS IER3 IFITM3 IFNAR1 IFNGR2 IFT140 IFT52 IFT74 IGF1R IGF2R IGFBP3 IGSF9B IL15RA IL17B IL18R1 IL1A IL1R2 IL23A IL27RA IL32 IL33R IL36RN IL6ST ILK IMP3 INA INF2 ING4 INPP5E INSIG1 INTS9 IP6K2 IPO13 IPO7 IQGAP1 IQGAP2 IQSEC1 IQSEC2 IQSEC3 IRAK4 IRF9 ITFG1 ITGA3 ITGA5 ITGAE ITGAM ITGB1 ITGB1BP1 ITGB3BP ITGB7 ITGBL1 ITM2B IZUMO4 JADE2 JAG1 JAG2 JCAD JHY JMJD6 JPH2 JPT1 JTB KANK3 KARS1 KAT7 KBTBD11 KBTBD4 KCNAB1 KCND2 KCNG1 KCNH6 KCNJ3 KCNK2 KCNMB2 KCNMB4 KCNN1 KCNQ1 KCTD13 KCTD2 KCTD5 KDELR2 KDM2A KDM4B KDM8 KDR KHDRBS1 KHDRBS2 KHSRP KIAA0319 KIF11 KIF14 KIF15 KIF18A KIF18B KIF1A KIF20A KIF2C KIF4A KL KLC1 KLF8 KLHDC2 KLHL25 KLRF1 KMT5A KMT5B KPNA5 KPNB1 KPTN KRIT1 KRR1 KRT1 KRT18 KRT32 KRT37 LAGE3 LAMC1 LANCL1 LAP3 LAPTM5 LARP1 LASP1 LAT2 LBR LCK LDB1 LDB2 LDHB LFNG LGALS1 LGR4 LIF LIG1 LIMK1 LIMS2 LINS1 LMAN2L LMBR1L LMNB1 LMNB2 LMTK1 LMTK2 LONP1 LPAR6 LPIN1 LPP LRCH4 LRIG2 LRP10 LRP8 LRPAP1 LRRC59 LRRC8E LRRFIP1 LRRN2 LSM14A LSM3 LSM4 LSM5 LSM8 LSP1 LSR LSS LTBP3 LUC7L3 LY6G5C LY6G6C LY96 LYPLA1 LYRM1 LZTFL1 MACF1 MAD2L1 MADD MAG MAGED1 MAK MAK16 MALT1 MAN1A1 MAN2A1 MAN2B1 MAP3K12 MAP3K13 MAP3K6 MAP3K8 MAP4K2 MAP4K5 MAP7D1 MAPK8IP1 MAPK8IP2 MAPKAPK2 MARCKSL1 MAT2A MAT2B MBD4 MBNL3 MBOAT7 MBTPS1 MCF2 MCM2 MCM3 MCM5 MCM6 MCMBP MCUB MDH2 ME1 MECR MED13L MED14 MED22 MED23 MED25 MED28 MED6 MED8 MED9 MEGF6 MELK MEOX2 MEST METAP1 METRN METTL1 METTL2B METTL3 MFAP5 MFF MFSD1 MGAT1 MGAT3 MGST2 MICU1 MIER2 MIF MIIP MINDY1 MIOS MKI67 MKLN1 MKNK1 MKRN2 MLEC MLH1 MLPH MLYCD MME MMP27 MMP28 MMRN1 MNAT1 MOB1A MOCS2 MOG MON1B MPC1 MPC2 MPG MPHOSPH10 MPRIP MPST MPZ MPZL1 MRGBP MRNIP MRPL12 MRPL15 MRPL17 MRPL19 MRPL22 MRPL24 MRPL33 MRPL40 MRPL42 MRPS12 MRPS16 MRPS22 MRPS27 MRPS33 MRPS34 MRPS35 MRPS7 MRTO4 MS4A1 MS4A4A MSL1 MSL3 MSMO1 MSN MSR1 MSRB2 MST1 MT1E MT2A MTA2 MTCH2 MTDH MTERF3 MTG1 MTHFD1 MTHFD2 MTMR4 MTMR9 MTRR MTSS2 MVD MYBL2 MYBPH MYC MYCBP MYCBP2 MYCT1 MYG1 MYH9 MYL9 MYOT MYRF MYT1 MZF1 MZT2A N4BP2L1 N4BP3 NAA50 NADK NAGA NAP1L1 NASP NBEAL2 NCAPG2 NCAPH NCF2 NCR3 NDC1 NDN NDRG1 NDUFA6 NDUFA8 NDUFAB1 NDUFAF3 NDUFB1 NDUFB3 NDUFB5 NDUFB6 NDUFC1 NECAP1 NEDD4 NEDD4L NEK1 NEK2 NEK3 NELFA NELL2 NENF NET1 NEURL1 NFE2L3 NFS1 NGLY1 NGRN NHERF2 NHLH1 NHP2 NID1 NID2 NIF3L1 NIT1 NIT2 NKIRAS2 NKX3-1 NLE1 NLGN3 NLRP1 NME3 NME4 NMT1 NNT NOAZFP NOC2L NOC3L NOL9 NOLC1 NOP14 NOP16 NOP56 NOSIP NOX4 NPC1 NPM3 NPRL2 NPTX2 NPTXR NPY NR2F6 NR5A2 NRDE2 NRF1 NRIP1 NRIP2 NRL NRXN2 NSD2 NSD3 NSDHL NSUN6 NT5E NTSR2 NUAK1 NUBP2 NUCB1 NUDCD3 NUDT1 NUDT18 NUP188 NUP54 NUP62 NUP85 NXF1 NXF3 OGFOD2 OLA1 OMD OPA1 ORC1 ORC2 ORC3 ORMDL2 OS9 OSBPL10 OSBPL11 OSBPL8 OSGIN1 OSGIN2 OTUD3 OXA1L OXLD1 OXSM OXSR1 P3H2 P3H3 P4HA2 PAAF1 PABPC4 PADI2 PAF1 PAFAH1B1 PAFAH1B3 PAICS PAK1IP1 PAK3 PAK5 PALS1 PANK2 PAPOLA PAPSS2 PARG PARM1 PARP2 PARP4 PARPBP PATZ1 PAXBP1 PBXIP1 PCBD1 PCBP2 PCBP4 PCCB PCDHA9 PCGF2 PCK2 PCLAF PCM1 PCMT1 PCNA PCP4 PCSK1N PDCD5 PDE1A PDE5A PDE6B PDE9A PDGFB PDGFC PDGFRA PDHX PDIA4 PDLIM1 PDLIM2 PEA15 PEG10 PEPD PER1 PEX10 PEX16 PFDN2 PFDN5 PFKFB2 PFKL PFKP PFN1 PGAM1 PGAP1 PGAP4 PGGHG PGM1 PGM3 PHB1 PHC1 PHC3 PHF3 PHGDH PHKG1 PHKG2 PHYH PHYHIP PI4K2A PIAS1 PIERCE1 PIK3CA PIK3CB PIK3CG PIK3R3 PIK3R4 PIN1 PIN4 PIP4K2B PJA2 PKD1 PKM PKMYT1 PKN2 PKP1 PLA2G4A PLA2R1 PLAAT1 PLCH2 PLD1 PLEC PLEKHF1 PLEKHF2 PLEKHM1 PLGRKT PLIN2 PLK1 PLOD1 PLOD3 PLPPR4 PLS1 PLXNB2 PMM2 PMPCA PNMA2 PNOC PNP PNRC1 POGK POLA1 POLD1 POLD3 POLDIP3 POLE POLE2 POLR2D POLR2I POLR2L POLR3D POLR3G POLR3K POMP POP4 PPA2 PPARA PPAT PPIC PPIE PPIH PPIP5K1 PPL PPP1CA PPP1R12A PPP1R12B PPP1R15A PPP1R26 PPP1R37 PPP1R8 PPP2R1A PPP2R2A PPP2R3A PPP2R3C PPP2R5E PPP3R1 PPP4R1 PPP4R2 PPP5C PPP6R2 PPP6R3 PRAF2 PRAMEF10 PRC1 PRCP PRDM1 PRDM13 PRDX3 PRDX4 PRELP PRIM1 PRKACA PRKAG1 PRKAR1A PRKAR2B PRKCSH PRKCZ PRKD2 PRKG1 PRMT3 PROX1 PRPF19 PRPF40A PRPSAP1 PRR3 PRR7 PRRC2A PRRG2 PRSS12 PRSS21 PRSS3 PRSS8 PRUNE1 PRUNE2 PSAP PSD3 PSIP1 PSKH1 PSMA3 PSMA4 PSMA7 PSMB2 PSMB3 PSMB5 PSMB6 PSMB7 PSMC1 PSMD14 PSMD2 PSMD4 PSMD9 PSME1 PSME2 PSME3 PSMG1 PSMG2 PSRC1 PTAFR PTCD1 PTDSS1 PTDSS2 PTGER2 PTGES3 PTP4A2 PTPA PTPN1 PTPN12 PTPN13 PTPN14 PTPN2 PTPRD PTPRF PTPRK PTPRM PTPRO PTS PTTG1 PUDP PUF60 PUM2 PUM3 PUS7L PWP1 PXMP2 PXN PYCARD PYCR1 PYGL QTRT1 R3HDM1 R3HDM2 RAB11A RAB11B RAB17 RAB20 RAB22A RAB25 RAB26 RAB27A RAB3B RAB3GAP1 RAB40C RAB5A RAB5C RAB5IF RABAC1 RABEP2 RABEPK RACGAP1 RACK1 RAD50 RAD51AP1 RADX RAE1 RAI14 RALA RALB RALYL RAN RAP1GDS1 RAPGEF2 RARG RARRES1 RASA1 RASA2 RASGRP3 RASSF2 RB1 RBBP7 RBFOX2 RBM14 RBM34 RBM38 RBM41 RBM42 RBM6 RBM8A RBX1 RC3H2 RCBTB2 RCHY1 RCN3 REC8 REEP5 REL RETREG3 REXO2 RFC2 RFC4 RFWD3 RFX3 RFXANK RGCC RGS14 RGS5 RGS9 RHBDF1 RHBDF2 RHBDL1 RHOA RHOF RHOT1 RIMS1 RIMS3 RIPK2 RIT1 RLF RLIG1 RMC1 RMDN1 RNASE1 RNASEH1 RNASEH2A RNASET2 RND3 RNF111 RNF141 RNF167 RNF170 RNF220 RNF4 RNF40 RNFT2 RNMT RNPEPL1 RNPS1 ROBO1 ROGDI RPA1 RPA3 RPA4 RPH3AL RPIA RPL10 RPL13 RPL13A RPL14 RPL15 RPL18 RPL19 RPL22 RPL23A RPL24 RPL26 RPL26L1 RPL29 RPL30 RPL32 RPL35A RPL36 RPL36AL RPL37A RPL38 RPL4 RPL41 RPLP0 RPLP2 RPN1 RPP30 RPP40 RPS12 RPS13 RPS14 RPS15A RPS23 RPS27 RPS29 RPS3 RPS3A RPS4Y1 RPS6 RPS6KA1 RPSA RRAGA RRAGC RRM1 RRP1B RSAD1 RSPH14 RTF2 RTL8C RTN2 RTN3 RUBCN RUVBL1 RUVBL2 RXRB RYR3 S100A14 S100A6 S1PR5 SACS SAE1 SAMD4A SAP30BP SAR1B SAV1 SCAMP2 SCAND1 SCARF1 SCCPDH SCGB1D2 SCGN SCN3A SCN4A SCRG1 SCYL2 SDC1 SDC2 SDHA SDR39U1 SEC14L2 SEC23IP SEC24A SEC61A1 SEC61B SEC61G SECISBP2L SEH1L SELP SEMA3B SEMA4D SENP7 SERP1 SERPINA5 SERPING1 SETBP1 SF3B3 SFI1 SFMBT1 SFPQ SGF29 SGSM2 SH2B1 SH2D3A SH3BGR SH3BGRL3 SH3BP5 SH3PXD2A SH3TC2 SHB SHCBP1 SHLD2 SHMT1 SHOC2 SIDT2 SIGLEC7 SIGLEC9 SIRT2 SIRT4 SIVA1 SKIC2 SKIC8 SKP1 SLC11A2 SLC12A5 SLC12A6 SLC15A2 SLC16A2 SLC16A3 SLC17A6 SLC19A2 SLC22A4 SLC25A11 SLC25A15 SLC25A3 SLC25A32 SLC25A5 SLC26A4 SLC27A3 SLC27A5 SLC27A6 SLC28A3 SLC2A5 SLC31A1 SLC33A1 SLC35A1 SLC35A3 SLC35A5 SLC35B1 SLC35D2 SLC35E3 SLC35G2 SLC35H1 SLC37A4 SLC38A1 SLC3A2 SLC4A3 SLC52A1 SLC5A1 SLC5A6 SLC6A9 SLC7A1 SLC8A1 SLC8B1 SLCO1A2 SLIRP SLITRK2 SLITRK5 SLTM SMAD1 SMAD2 SMARCA4 SMARCC1 SMC4 SMG5 SMPD1 SMPD2 SMS SMTN SNAI2 SNAPC1 SNED1 SNRNP25 SNRPA SNRPB2 SNRPD1 SNRPE SNRPF SNU13 SNW1 SNX13 SNX5 SNX6 SOCS2 SORBS1 SORBS3 SORT1 SOX17 SOX21 SOX4 SP1 SP100 SP140 SP3 SPAG9 SPATS2L SPCS1 SPDEF SPDL1 SPIDR SPOP SPRING1 SPRYD7 SPSB1 SPSB3 SPTB SPTBN1 SPTLC2 SQLE SQSTM1 SREBF1 SRP72 SRPX SRPX2 SRRD SRRT SRSF3 SRSF6 SRSF7 SS18L1 SSBP1 SSNA1 SSR1 SSRP1 ST14 ST3GAL2 ST3GAL6 STAMBP STARD13 STAT2 STAT4 STAU2 STEAP1B STEAP4 STIL STK10 STK38L STK4 STMN1 STOML2 STON1 STS STUB1 STX2 STX8 STXBP1 STXBP5L STYK1 STYXL1 SUB1 SUCLA2 SUGP1 SULT1A1 SULT1A2 SUPT4H1 SUPT6H SUPV3L1 SURF2 SUV39H1 SV2B SYNCRIP SYNDIG1 SYNGR2 SYNPO SYNRG SYPL1 SZRD1 TACC3 TACO1 TADA3 TAF11 TAF1A TAF1C TAF5 TAF7 TAGLN2 TAPBP TARS1 TASOR TATDN2 TAX1BP3 TBCB TBCE TBKBP1 TBL1X TBL3 TBP TBPL1 TBR1 TBXA2R TCEA1 TCEA2 TCERG1 TCF21 TCF7L1 TCN1 TCOF1 TCTN1 TCTN3 TDP2 TEAD3 TEF TEFM TELO2 TENM3 TENT4A TENT5A TES TESK1 TESK2 TET3 TEX10 TFAP2A TFB1M TFCP2L1 TFDP1 TFF3 TFPI TFPI2 TGFB2 TGFB3 TGM2 TGM3 THAP11 THAP7 THBS2 THEMIS2 THNSL2 THOC7 THOP1 THRA TIMELESS TIMM10 TIMM13 TIMM17A TIMM23 TIMM44 TIMM9 TIMP1 TIPIN TKT TLCD3A TLE1 TLR1 TLR3 TM4SF5 TM6SF1 TM9SF3 TMBIM4 TMBIM6 TMCO1 TMED10 TMED2 TMED3 TMEM100 TMEM109 TMEM127 TMEM14A TMEM14B TMEM151B TMEM161A TMEM260 TMEM267 TMEM35A TMEM39B TMEM47 TMEM63A TMEM80 TMOD3 TMX1 TMX4 TNFAIP2 TNFRSF11A TNFRSF1A TNFRSF1B TNFRSF21 TNIP1 TNKS TNMD TNN TNNI3 TNNT3 TNRC6B TOGARAM1 TOMM20 TOMM70 TOP2A TOP6BL TOX4 TP53BP2 TP53I11 TPD52L2 TPI1 TPM1 TPP1 TPR TPST2 TRA2B TRAK2 TRAPPC11 TRAPPC12 TRAPPC13 TRAPPC3 TRAPPC9 TREM2 TRIB1 TRIB3 TRIM2 TRIM28 TRIM31 TRIM44 TRIM45 TRIM46 TRIM5 TRIM62 TRIP11 TRIP12 TRIP13 TRMT112 TRMT1L TRMT2A TRMT61B TROAP TRPM1 TRPV2 TSEN2 TSFM TSKU TSLIG3A TSNAX TSPAN1 TSPAN15 TSPAN3 TSPAN4 TSPO TSPOAP1 TSR1 TTC17 TTC33 TTC4 TTI1 TTPAL TUBA1A TUBA1B TUBA8 TUBB TUBB6 TUG1 TWF1 TWF2 TXLNA TXNDC9 TXNRD1 TYMP TYMS TYW2 U2AF1 U2SURP UBAP1 UBAP2 UBE2A UBE2C UBE2D4 UBE2G1 UBE2L6 UBE2M UBE2Q1 UBE2S UBE2Z UBL3 UBR7 UCHL5 UFC1 UFM1 UGCG UMPS UNC13B UPF2 UQCC1 UQCR10 UQCRC1 UQCRFS1 URM1 UROS USP1 USP12 USP18 USP22 USP48 USP6NL USP8 UTP18 UTP25 UTP3 UXT VAMP1 VAMP7 VAPB VARS1 VAT1 VAV2 VBP1 VCL VCP VDAC1 VDAC2 VDAC3 VEGFA VPS26C VPS28 VRK1 VTI1B VTN WAC WARS1 WAS WASHC4 WBP2 WDHD1 WDR12 WDR26 WDR45 WDR47 WDR6 WDR74 WDR76 WDR77 WHR1 WHRN WIPF1 WNK1 WNT6 WNT7A WTAP XPO6 XRCC5 XRCC6 XYLT2 YIPF3 YJU2B YOD1 YPEL5 YTHDF1 YTHDF2 YWHAB YWHAE YY1 YY1AP1 ZBTB18 ZBTB22 ZBTB38 ZBTB39 ZBTB5 ZC3H12A ZC3H13 ZCCHC14 ZDHHC4 ZDHHC6 ZDHHC7 ZEB2 ZFC3H1 ZFP30 ZFP64 ZFPL1 ZFR2 ZFTRAF1 ZFYVE21 ZFYVE26 ZHX2 ZKSCAN3 ZMIZ2 ZMYM4 ZNF107 ZNF124 ZNF143 ZNF146 ZNF154 ZNF16 ZNF180 ZNF202 ZNF224 ZNF225 ZNF250 ZNF264 ZNF267 ZNF274 ZNF280D ZNF343 ZNF350 ZNF354A ZNF385D ZNF395 ZNF432 ZNF440 ZNF638 ZNF669 ZNF672 ZNF710 ZNF75D ZNF768 ZNF79 ZNF804A ZNF821 ZNF93 ZNHIT1 ZNRD2 ZWINT ZZEF1

Column: Table1.XLSX-target_module_dn_symbol-Unnamed_46
Caption: Click here for additional data file
Genes (2304): A2M AAAS AAGAB AAR2 AARS1 AASDHPPT ABCC1 ABCC4 ABCE1 ABCF3 ABHD10 ABHD17A ABHD18 ACACA ACAT1 ACAT2 ACKR3 ACLY ACO1 ACOT13 ACOT9 ACSL3 ACSL6 ACSS3 ACTG2 ACTMAP ACTN1 ACTR1B ACVR2A ACVRL1 ACYP1 ADAM12 ADAM15 ADAM9 ADAMDEC1 ADAMTS3 ADAMTSL4 ADAP2 ADAR ADCY9 ADGRA2 ADGRB1 ADGRG2 ADH1A ADH5 ADI1 ADISSP ADK ADNP ADPRM AEN AGO4 AGPAT4 AIF1 AJAP1 AK1 AK2 AKAP5 AKAP7 AKIRIN1 AKR1A1 AKR1B1 AKR1C1 AKR7A2 AKR7A3 AKT1 ALAS1 ALDH3B1 ALDH9A1 ALDOA ALG3 ALG8 ALKBH1 ALMS1 ALOX5AP ALS2CL AMD1 ANAPC5 ANGEL2 ANGPT2 ANGPTL2 ANK1 ANKMY1 ANO2 ANP32B ANXA11 ANXA2 ANXA3 ANXA5 ANXA6 ANXA7 AP1G1 AP1S2 AP2S1 AP3B1 AP3D1 AP4S1 AP5M1 APH1B API5 APLP1 APMAP APOBEC3G APOO APPBP2 AQP3 ARAP2 ARCN1 AREL1 ARF1 ARF3 ARF4 ARF6 ARFGAP1 ARFIP2 ARG1 ARG2 ARGLU1 ARHGAP33 ARHGAP44 ARHGEF2 ARHGEF40 ARHGEF5 ARID3A ARID3B ARID5A ARK2N ARL1 ARL2 ARL4C ARL6IP1 ARL6IP4 ARL6IP5 ARMCX4 ARMCX6 ARMH3 ARPC1B ARPC5 ARPC5L ARPP19 ARSD ARSF ASAP3 ASB6 ASB8 ASCC3 ASF1B ASL ASNSD1 ASPH ASPM ATAD2 ATAD3A ATF1 ATF3 ATF5 ATF6B ATG4A ATG5 ATG9A ATIC ATM ATMIN ATP10D ATP11B ATP2C2 ATP5F1A ATP5F1C ATP5IF1 ATP5MC1 ATP5MC2 ATP5MC3 ATP5MF ATP5PD ATP6AP1 ATP6V0A2 ATP6V0B ATP6V0E2 ATP6V1B2 ATP6V1C1 ATP6V1D ATP6V1F ATP6V1G1 ATRAID ATXN7L3B B4GAT1 B9D1 BABAM1 BACE1 BAD BAG1 BAG3 BAHD1 BAIAP2 BAK1 BANF1 BASP1 BATF3 BBIP1 BCAN BCAS2 BCAT2 BCL2L11 BCL7B BCOR BDH1 BEAN1 BEX1 BEX3 BEX4 BGN BIN1 BIRC5 BLCAP BLMH BMERB1 BMP2K BMP7 BMS1 BMX BNIP2 BNIP3L BRCC3 BRD3 BRD3OS BRD4 BRPF1 BRSK2 BRWD1 BSPRY BST2 BTBD8 BTD BTN3A2 BUB1 BUD23 BZW1 C14orf132 C14orf93 C1GALT1 C1QTNF1 C1R C1orf159 C1orf21 C2CD5 C5orf15 C6orf62 C8orf33 CA2 CA4 CACNA1C CACNA1D CACNA1I CACNB4 CACYBP CAD CADM4 CALCOCO1 CALHM2 CALM3 CALU CALY CAMTA2 CAND1 CANT1 CAP1 CAPN11 CAPN15 CAPN2 CAPN6 CAPNS1 CAPZA1 CARD9 CARHSP1 CARS2 CASC3 CASK CASP1 CASP5 CASP6 CASP7 CAST CAT CBFA2T2 CBFB CBLB CBR1 CBX1 CBX3 CBX5 CCDC121 CCDC170 CCDC177 CCDC181 CCDC59 CCDC6 CCDC86 CCDC92 CCL16 CCL2 CCN4 CCNA2 CCNB1IP1 CCNB2 CCND1 CCND3 CCNE2 CCNF CCNH CCT3 CCT7 CD151 CD164 CD200 CD226 CD300A CD320 CD3E CD44 CD52 CD59 CD79B CD81 CD82 CD86 CD9 CD93 CDC123 CDC14A CDC20 CDC25A CDC25B CDC45 CDC6 CDC73 CDCA3 CDCA8 CDH13 CDH16 CDH18 CDH22 CDH8 CDH9 CDIP1 CDK1 CDK14 CDK18 CDK20 CDK4 CDK5R1 CDKAL1 CDKL3 CDKN1B CDKN1C CDKN3 CELSR3 CEMIP2 CEND1 CENPA CENPF CENPI CEP104 CEP152 CEP162 CEP164 CEP170 CEP55 CEP72 CFAP45 CFDP1 CGREF1 CHAC1 CHAF1A CHAF1B CHEK2 CHERP CHL1 CHMP1B CHMP2B CHMP4A CHMP7 CHP1 CHPT1 CHRNA10 CHST12 CHST8 CIAO3 CIB1 CIB2 CIRBP CIT CKAP4 CKS2 CLBA1 CLCA4 CLCN3 CLCN5 CLCN6 CLDN15 CLEC2B CLEC4A CLEC5A CLEC7A CLIC4 CLIC5 CLK4 CLN6 CLPP CLSTN1 CLSTN3 CLTA CLTC CLUL1 CMA1 CMPK1 CMTM6 CNBP CNDP2 CNGA1 CNIH4 CNKSR2 CNNM2 CNOT4 CNOT7 CNP CNR1 CNTRL COA1 COA3 COASY COG2 COG4 COG5 COIL COL1A1 COL21A1 COL4A1 COL5A1 COL6A2 COMMD4 COMMD9 COPA COPB2 COPS6 COPS7A COPS7B COPZ1 COQ4 CORO1A COTL1 COX15 COX5A COX6A1 COX6B1 COX7C COX8A COXFA4 CP CPE CPED1 CPLANE1 CPNE3 CPNE6 CPPED1 CPSF4 CPT2 CR2 CRABP1 CRCP CREB1 CREBBP CREBL2 CREG1 CRISP2 CRK CROCC CRYAB CRYL1 CRYZ CSAD CSE1L CSF1 CSF2RA CSK CSNK1A1 CSNK1E CSRNP2 CSRP1 CTC1 CTDSP2 CTNNA2 CTNNB1 CTNND1 CTR9 CTSD CTSK CTSL CTSO CTSS CUTC CUX2 CXCL10 CXCL9 CXCR4 CXXC4 CYB561 CYC1 CYLD CYP27B1 CYP2D6 CYP39A1 CYP4F11 CYP7A1 CYP7B1 CYRIB DAD1 DAG1 DAGLA DAPK2 DAPP1 DARS1 DARS2 DAZAP1 DBF4 DBF4B DBP DBR1 DCAF4 DCAF6 DCHS1 DCK DCPS DCTD DCTN3 DCXR DDAH1 DDB2 DDIT4 DDN DDOST DDX39A DDX46 DDX47 DDX49 DECR1 DEF6 DENND1B DENND6B DENR DEPP1 DERA DET1 DFFA DGAT1 DGKZ DHCR24 DHCR7 DHFR DHX15 DHX58 DIPK1A DLD DLG2 DLGAP5 DMAC2 DMAC2L DMPK DNAAF1 DNAJA3 DNAJB1 DNAJB5 DNAJC1 DNAJC13 DNAJC16 DNAJC17 DNAJC28 DNAJC8 DNALI1 DNM1 DNM2 DNMBP DNTTIP2 DOC2A DOCK3 DOCK9 DOK3 DPAGT1 DPEP2 DPH2 DPP8 DPYD DPYSL2 DRAP1 DRC3 DRC4 DRG1 DSTYK DTL DTX4 DUS1L DUS4L DUSP11 DUSP14 DUSP3 DUT DYM DYNC1I2 DYNC2H1 DYNLL1 DYNLRB1 DYNLT3 DYRK1A EAPP EBNA1BP2 EBP ECD ECE1 ECI1 EDA EDEM1 EDF1 EEF1A1 EEF1A2 EEF1AKMT3 EEF1D EFCAB14 EFCC1 EFEMP1 EFEMP2 EFNA5 EFNB1 EFR3A EGFL6 EGLN3 EHD2 EHHADH EIF2AK3 EIF2S2 EIF3B EIF3J EIF4A1 EIF4A3 EIF4EBP1 EIF4H EIF5 ELAVL4 ELF3 ELK3 ELN ELOVL1 ELOVL6 ELP5 EMC6 EMC8 EMC9 EMD ENAH ENDOG ENG ENO1 ENOPH1 ENTPD1 ENTREP2 EP400 EPRS1 EPS8 EPS8L2 ERBB3 ERI3 ERICH1 ERLIN1 ERP29 ESD ESPL1 ESR2 ESRRA ETFA ETFB EVL EXOSC7 EXOSC8 EXOSC9 EXT1 EZH1 EZH2 F3 FABP5 FADD FAF2 FAM110B FAM114A2 FAM216A FAM32A FAM53C FANCA FANCC FANCE FANCG FANCI FARP1 FASN FASTKD2 FASTKD5 FBLN1 FBP1 FBXL14 FBXL2 FBXO42 FBXO7 FCGR2B FCGR2C FCRL2 FDFT1 FDXR FEZ1 FEZF2 FFAR3 FGD2 FGFR2 FH FHL2 FICD FILIP1L FIS1 FKBP1A FKBP4 FLCN FLNC FLOT2 FMNL1 FNDC4 FOLR3 FOSL1 FOXA1 FOXD2 FOXE1 FOXJ3 FOXN1 FOXP3 FPGT FRMPD1 FRMPD4 FRZB FSTL1 FUS FUT1 FXYD3 FXYD5 FXYD7 G6PC3 G6PD GABARAPL2 GABBR1 GABBR2 GABRA1 GABRB3 GABRG3 GADD45GIP1 GAL3ST4 GALE GALK2 GALNT14 GAN GDF15 GEMIN6 GET1 GET3 GFPT1 GFPT2 GFUS GGCX GGNBP2 GINS2 GIPC2 GIT1 GJA1 GJA4 GJA5 GLB1 GLI3 GLOD4 GLRX3 GLRX5 GMFB GMFG GMIP GMNN GMPPA GNAI2 GNAS GNB1 GNB2 GNB5 GNG10 GNG13 GNL3 GNLY GNPDA1 GOLGA3 GOLM1 GOLPH3L GOLT1B GOSR2 GP5 GPATCH2L GPATCH3 GPC4 GPM6A GPN1 GPR162 GPR183 GPR39 GPR4 GPR63 GPRC5B GPX1 GRAMD4 GRAP GRB7 GRIN1 GRK4 GRSF1 GRTP1 GRWD1 GSDMB GSE1 GSS GSTK1 GSTP1 GTF2A2 GTF3C4 GTF3C5 GTPBP2 GTPBP4 GTPBP8 GYS1 GZMH H2AX H2AZ1 H2BC21 H2BC9 H3-3B H6PD HAAO HADH HAPLN2 HARS1 HAT1 HAUS5 HAUS6 HAX1 HDAC5 HDAC6 HDAC7 HDAC9 HDGF HDGFL3 HEATR3 HES2 HIC1 HIF1A HIGD1B HIRIP3 HJURP HK3 HLA-DMA HLA-DOB HLA-DPA1 HLA-F HLTF HMG20A HMG20B HMGA2 HMGCS1 HMMR HNMT HNRNPA1 HNRNPA3 HNRNPD HNRNPF HNRNPH3 HNRNPUL1 HOMER1 HOXA10 HOXA2 HOXC11 HP1BP3 HPCAL4 HRK HS2ST1 HS6ST1 HSBP1 HSD11B2 HSD17B10 HSD17B12 HSD17B14 HSD17B3 HSD17B4 HSF1 HSPA12A HSPA4L HSPA6 HSPA8 HSPD1 HSPE1 HTATSF1 HTR1E HUWE1 HYAL4 IARS1 IARS2 ICA1 ICAM5 ICMT ID1 IDH1 IDH2 IDH3A IDI1 IDUA IER3 IER5 IFIH1 IFNAR1 IFRD2 IFT140 IFT52 IFT70A IGF1R IGF2R IGFBP4 IGFBP5 IKZF3 IL10RA IL10RB IL11 IL12RB2 IL15 IL1R2 IL32 IL36R IL4R IL7 ILK IMPDH1 INA ING1 ING4 INPP5J INTS1 INTS14 INTS5 IP6K2 IPO13 IQSEC2 IQSEC3 IRAK4 IRF1 IRF6 ISCA1 ISCU ISOC2 IST1 ITGA1 ITGA10 ITGAE ITGAM ITGB1 ITGB1BP1 ITGB3BP ITGB5 ITGB7 ITPKC ITPR3 ITSN1 ITSN2 JADE1 JAG1 JAK2 JAK3 JMJD6 JRKL JUN KANK3 KANSL1L KAT6A KAT7 KATNB1 KBTBD11 KCNB1 KCNC1 KCNH6 KCNJ8 KCNK1 KCNK10 KCNK3 KCNK5 KCNMA1 KCNMB3 KCTD13 KCTD20 KCTD3 KCTD5 KDELR2 KDM3A KDM6B KDR KDSR KIAA0319 KIAA0930 KIF11 KIF14 KIF15 KIF18A KIF20A KIF22 KIF2C KIF4A KIF5B KIFBP KLF2 KLF4 KLHDC2 KLHL12 KLHL24 KLK1 KMO KPNA2 KRI1 KRT18 KRT23 KTN1 KYAT3 L1CAM LAG3 LAMC1 LAMP1 LANCL1 LAP3 LAPTM5 LARP1 LARP7 LAX1 LBH LBR LDHA LDLRAP1 LEPR LEPROTL1 LETMD1 LFNG LGALS1 LGALS3BP LHCGR LIG1 LIG3 LIMS1 LIN7C LINS1 LLGL1 LMBRD1 LMNB2 LONP1 LOX LPGAT1 LPP LRCH3 LRIF1 LRIG2 LRP1B LRPAP1 LRRC20 LRRC41 LRRC42 LRRC59 LRRK1 LRRTM4 LSAMP LSM2 LSM3 LSM4 LSM5 LSM6 LSM7 LUC7L2 LUZP1 LY6G5C LY6G6C LYPLA1 LYRM4 LZTR1 MACF1 MAD2L1 MAGED1 MAGOHB MAK16 MAN1A2 MAN2B2 MAP1LC3B MAP2K7 MAP3K12 MAP3K4 MAP4K3 MAP4K5 MAPK1IP1L MAPK6 MAPK8IP2 MAPK9 MAPKAP1 MAPKBP1 MAPT MARF1 MAT2B MATN1 MAU2 MBOAT7 MBTD1 MC4R MCAT MCM10 MCM2 MCM4 MCM5 MCM9 MCOLN3 MCPH1 MCRS1 MCTS1 MDC1 MDH1 MDN1 ME2 MEA1 MED12 MED22 MED28 MEF2A MEF2D MEGF6 MELK MEPCE MEST MET METAP1 METAP2 METRN METTL8 MEX3D MFAP1 MFAP5 MFSD6 MGAT1 MGAT2 MGAT3 MGRN1 MGST2 MICALL2 MIEF1 MIF MINDY2 MINDY3 MKNK1 MKNK2 MKRN2 MLC1 MMP12 MMP15 MMP27 MMP28 MMP3 MNMIP1 MOBP MOCS1 MOSPD1 MOSPD3 MPHOSPH9 MPP1 MPP2 MPPED1 MPV17 MPZL2 MRNIP MRPL12 MRPL13 MRPL19 MRPL20 MRPL23 MRPL24 MRPL3 MRPL33 MRPL42 MRPL49 MRPL58 MRPS16 MRPS2 MRPS33 MRPS34 MRPS35 MRTO4 MSMO1 MSR1 MSRB2 MTAP MTCH2 MTERF4 MTHFD1 MTIF2 MTM1 MTNAP1 MTSS1 MTUS2 MXRA5 MYBL1 MYBL2 MYBPH MYC MYCBP MYDGF MYF5 MYG1 MYL9 MYO10 MYOF MYOM2 N4BP2L2 NACA NAE1 NAP1L2 NAP1L4 NAXD NCAPG NCAPH NCAPH2 NCOA4 NDNF NDUFA9 NDUFAF3 NDUFAF4 NDUFB1 NDUFB11 NDUFB3 NDUFB4 NDUFC1 NEK11 NENF NETO2 NEU3 NF1 NFIL3 NFYC NGF NHERF2 NHP2 NIF3L1 NIN NINJ1 NINL NIPA2 NIPAL2 NIPSNAP1 NISCH NKAIN1 NKX3-1 NLGN4Y NLRP3 NMB NMD3 NMRK1 NMT1 NOC3L NOLC1 NONO NOP10 NOP56 NOSIP NOVA2 NPC2 NPDC1 NPEPL1 NPHP4 NPM3 NPRL2 NPTX2 NPY NQO1 NQO2 NR2C2 NR2E1 NR2F2 NR2F6 NR3C2 NR6A1 NRDE2 NRIP1 NRN1 NRSN2 NSL1 NSUN6 NT5C NT5DC2 NT5M NTF3 NTHL1 NUCB2 NUCKS1 NUDCD3 NUMB NUP155 NUP205 NUP37 NUP62 NUP85 NUP88 NUP93 NUPR1 NUSAP1 NVL NXF1 OARD1 OAZ2 OBI1 OBSL1 OCEL1 OGA OGFR OGT OLFML1 OLFML3 OR10H3 OR12D3 ORC2 ORC6 ORM1 ORMDL2 OSBPL10 OSBPL9 OSTF1 OTUD3 OVOL1 OXA1L OXLD1 OXSM OXSR1 P2RX4 P2RX7 P4HA2 P4HB PAAF1 PACC1 PACRG PACS1 PAFAH1B1 PAFAH1B3 PAICS PAIP2B PAK4 PALMD PALS1 PANK3 PAPOLG PAPSS1 PAQR4 PARP1 PARP2 PARP4 PARP6 PATJ PATZ1 PAX3 PBRM1 PBX3 PCBD1 PCBP3 PCBP4 PCCB PCDH1 PCDH12 PCDH8 PCDHB6 PCGF3 PCLAF PCM1 PCMT1 PCNA PCNP PCYOX1 PCYT1B PDE10A PDE1C PDE4A PDE5A PDE6B PDGFRB PDHX PDIA2 PDIA4 PDK3 PDLIM2 PDS5A PDYN PEA15 PEBP1 PEG10 PEG3 PEMT PER1 PER2 PERP PEX26 PEX5 PFAS PFDN2 PFDN5 PFKFB1 PFKFB2 PFKL PFKP PFN1 PGAM1 PGAP1 PGF PGGHG PGK1 PGM1 PGPEP1 PGRMC1 PHB1 PHC2 PHF2 PHGDH PHKB PHLPP2 PHTF1 PIBF1 PIGH PIGQ PIK3C2B PIK3R1 PIK3R4 PIKFYVE PILRA PILRB PIN1 PIP4K2B PIR PITPNA PITPNB PKD1 PKM PKMYT1 PLA2G15 PLA2G4A PLA2G6 PLA2R1 PLCH2 PLCXD1 PLD2 PLEC PLEKHA2 PLEKHO1 PLIN2 PLIN3 PLK1 PLLP PLVAP PMF1 PMM1 PMM2 PNKP PNO1 PNOC PNP PNPLA3 POLA1 POLA2 POLD2 POLE3 POLR1D POLR2D POLR2F POLR2G POLR2I POLR2L POLR3B POLR3C POLR3D POLR3E POLRMT POMGNT1 POMP PON2 POP1 POP4 POP5 POT1 POU3F3 PPA1 PPA2 PPARA PPARD PPFIBP1 PPIA PPIB PPIE PPIP5K2 PPM1D PPP1CA PPP1R12A PPP1R16B PPP1R37 PPP1R3A PPP1R8 PPP2R2A PPP2R3C PPP2R5A PPP4R1 PPP6C PPP6R2 PRAF2 PRDX1 PRDX4 PRDX6 PRKAA2 PRKACA PRKAG2 PRKAR2B PRKCA PRKCG PRKG1 PRMT1 PRMT2 PRMT5 PRPF39 PRPF4 PRPS1 PRRC2A PRRC2C PRRX1 PRSS16 PRSS23 PRUNE1 PRUNE2 PSAT1 PSEN1 PSKH1 PSMA1 PSMA4 PSMA6 PSMB1 PSMB5 PSMB7 PSMB8 PSMC3 PSMD1 PSMD13 PSMD14 PSMD3 PSMD4 PSME1 PSME3 PSMG1 PSMG2 PSRC1 PTBP1 PTBP2 PTCD2 PTDSS1 PTDSS2 PTER PTGER2 PTK2B PTK7 PTP4A3 PTPN1 PTPN12 PTPN2 PTPN7 PTPRH PTPRK PTPRN PTPRO PTTG1 PTX3 PUF60 PUM2 PVALB PVR PWP1 PXDN PXMP2 PXMP4 PYCARD PYCR1 PYGL QDPR RAB11B RAB11FIP5 RAB15 RAB21 RAB26 RAB27B RAB5IF RAB8A RABAC1 RABEP2 RABIF RACGAP1 RACK1 RAD21 RAD51 RAD54L RAE1 RALB RALGPS1 RALYL RAN RANBP17 RANBP2 RAP1GDS1 RAPGEF2 RAPGEF3 RAPGEF4 RAPSN RARG RARRES2 RASA1 RASL10A RBBP4 RBBP5 RBBP7 RBCK1 RBFOX2 RBM14 RBM34 RBM8A RBMX2 RBP1 RCBTB2 RCC1L RCN1 RCN2 RECQL REEP4 REEP5 RELB REM1 RER1 RETREG3 REV1 RFC2 RFC3 RFC4 RFK RFNG RFTN1 RFX3 RGCC RGL1 RHOA RHOC RIC3 RIMS3 RIOK3 RIT2 RMC1 RMND5B RNASE1 RNASEH2A RNF10 RNF115 RNF123 RNF128 RNF144A RNF187 RNF19A RNF2 RNF216 RNF220 RNF6 RNGTT RNH1 RNPS1 ROM1 RP2 RPA1 RPA3 RPH3AL RPIA RPL12 RPL18 RPL24 RPL28 RPL31 RPL32 RPL34 RPL35A RPL36 RPL36AL RPL37A RPL41 RPL6 RPLP1 RPN1 RPN2 RPRD1A RPS12 RPS13 RPS14 RPS15A RPS16 RPS19 RPS2 RPS20 RPS23 RPS27A RPS27L RPS29 RPS4Y1 RPS6KA2 RPS7 RPS9 RRAGC RRAS2 RRM1 RRP1 RRP1B RRP9 RSAD2 RSBN1 RSL24D1 RSRC1 RSRP1 RTN2 RTRAF RUBCN RUVBL2 RWDD1 RWDD2B RXRA S100A13 S100A6 S1PR5 SACK1E SACM1L SACS SAMD4A SAMM50 SAP18 SART1 SASH1 SBSPON SCAMP3 SCAND1 SCARB1 SCCPDH SCGB1D2 SCMH1 SCN3B SCN4A SCNM1 SCNN1D SCRN1 SDC1 SDF2 SDHA SDHB SDS SEC11A SEC22A SEC24B SEC24C SEC31A SEC61G SEC63 SEH1L SEMA3F SEMA6B SENP3 SEPHS2 SERBP1 SERPINB6 SERPINB7 SERPINE2 SESN1 SETD5 SETMAR SEZ6L2 SF3B3 SF3B5 SFPQ SFRP5 SGCA SGCB SGK2 SGPL1 SGSH SGSM3 SH2D3A SH3BP2 SH3GL1 SH3PXD2A SHARPIN SHB SHC1 SHOC2 SIDT1 SIDT2 SIGLEC7 SIGLEC8 SIGMAR1 SIM1 SIPA1L1 SIX1 SKAP1 SKIC8 SKP1 SLC11A2 SLC12A4 SLC12A6 SLC14A1 SLC14A2 SLC16A2 SLC19A2 SLC22A5 SLC24A1 SLC25A1 SLC25A15 SLC25A22 SLC25A24 SLC25A3 SLC25A6 SLC26A6 SLC2A11 SLC2A6 SLC35B1 SLC37A1 SLC37A4 SLC38A1 SLC39A1 SLC39A14 SLC39A4 SLC43A3 SLC49A3 SLC6A2 SLC75A1 SLC7A10 SLC7A4 SLC7A5 SLC7A8 SLC8A1 SLC8A2 SLC8B1 SLC9A6 SLCO2A1 SLIRP SLIT3 SLTM SMARCA4 SMARCD1 SMARCD2 SMARCE1 SMC4 SMG5 SMIM7 SMIM8 SMUG1 SMYD2 SMYD5 SNAPC1 SNCB SNF8 SNRNP200 SNRNP40 SNRPA SNRPA1 SNRPB SNRPD1 SNRPD3 SNRPF SNW1 SNX13 SNX17 SNX2 SNX24 SNX6 SNX7 SOAT1 SOBP SORD SP3 SP4 SPACA9 SPAG5 SPAG7 SPART SPATA20 SPC25 SPCS3 SPDL1 SPG11 SPIDR SPOCK2 SPON2 SPR SPRED2 SPRY2 SPTAN1 SPTBN4 SQLE SQSTM1 SRCAP SRF SRRM1 SRRT SRSF3 SRSF6 SRSF7 SS18L2 SSB SSBP3 SSH1 SSPN SSR1 SSRP1 ST3GAL2 ST7 ST8SIA3 STAM2 STAMBP STAT4 STAT6 STC2 STEEP1 STIL STK10 STK17A STK25 STMN1 STOML2 STRN3 STUB1 STX4 STXBP5L SUB1 SUCLG1 SUCO SUGCT SUMO3 SUPT16H SUPT20H SUPT7L SUPV3L1 SUSD5 SUV39H1 SUZ12 SWAP70 SYNCRIP SYNDIG1 SYNE3 SYNGR2 SYNRG SYPL1 SYT11 SZRD1 SZT2 TACC3 TACO1 TADA3 TAF13 TAF1A TAF1D TAP1 TARBP1 TASOR TAX1BP1 TAX1BP3 TBC1D10B TBC1D4 TBCB TBL1X TBL1XR1 TBL2 TBL3 TBP TBPL1 TBX6 TCEAL2 TCF15 TCF7 TCF7L1 TCN2 TDG TDP1 TEAD4 TECR TEFM TERF2IP TES TESK1 TET3 TEX10 TEX14 TFAP4 TFDP1 TFEC TFG TGFB1I1 TGFB2 TGFBR2 TGOLN2 THAP11 THBS2 THBS3 THOC1 THOC7 THRA THSD7A TIE1 TIMCC TIMELESS TIMM17A TIMM23 TIMM9 TIMP1 TIMP2 TIPIN TLE1 TLK2 TLR8 TM6SF1 TM9SF2 TM9SF3 TMBIM6 TMCO1 TMED10 TMED2 TMED3 TMED9 TMEM106C TMEM109 TMEM123 TMEM127 TMEM147 TMEM14A TMEM161A TMEM176A TMEM183A TMEM185B TMEM208 TMEM223 TMEM231 TMEM243 TMEM39B TMEM50A TMEM51 TMEM80 TMEM94 TMEM97 TMOD2 TMX1 TMX4 TNFRSF10B TNFRSF12A TNFRSF14 TNFRSF21 TNIP1 TNIP2 TNKS2 TNN TNNI3 TNPO3 TNS3 TOE1 TOM1 TOMM34 TOMM40 TOMM70 TOP2A TOP2B TOR1AIP1 TP53BP2 TP53I3 TPD52 TPI1 TPM1 TPP2 TPPP3 TPX2 TRADD TRAM2 TRAPPC14 TRAPPC3 TRAPPC6A TREM2 TRHDE TRIAP1 TRIB3 TRIM13 TRIM14 TRIM15 TRIM2 TRIM25 TRIM28 TRIM3 TRIM31 TRIM32 TRIM62 TRIM66 TRIO TRIP13 TRMT13 TROAP TRPC6 TRPM1 TRPV2 TSC1 TSC22D2 TSC22D3 TSGA10 TSHZ2 TSKU TSNAX TSPAN12 TSPAN3 TSPAN4 TSPYL5 TSR1 TSSC4 TST TTC33 TTF2 TTI1 TTK TTLL7 TUBA1A TUBB TUBB2B TUBB4B TUBB6 TUBG1 TUBG2 TUSC3 TUT1 TWF2 TXLNA TXNDC15 TXNDC9 TXNRD1 TYMS TYRO3 U2AF2 UBAP1 UBAP2 UBE2A UBE2C UBE2D2 UBE2D4 UBE2E1 UBE2I UBE2M UBE2Q1 UBE2S UBE3C UBL4A UBP1 UBR2 UBR5 UBXN2B UCK2 UFC1 UFM1 UGCG UMPS UNC45A UNC5B UNG UPB1 UPF3A UQCR10 UQCRC1 UQCRC2 URGCP USH1C USP1 USP14 USP20 USP22 USP27X USP34 USP49 UTP14A UTP20 VAC14 VAMP1 VAPA VARS1 VAT1 VAV2 VBP1 VCP VDAC1 VDAC2 VIP VKORC1 VPS11 VPS37C VPS45 VPS72 VRK1 VTI1B WAC WASF2 WASHC3 WASHC4 WASHC5 WASL WBP2 WDR1 WDR13 WDR26 WDR43 WDR55 WDR74 WDTC1 WHRN WNT11 WNT6 WNT7A WSB1 WSB2 WSCD1 WWOX WWTR1 XBP1 XCL1 XKR8 XPA XPO1 XYLT1 XYLT2 YAF2 YARS1 YBX1 YEATS2 YEATS4 YIF1A YIPF4 YLPM1 YME1L1 YPEL1 YTHDF2 ZBTB17 ZBTB43 ZC3H11A ZDHHC24 ZDHHC6 ZER1 ZFP36L2 ZFP64 ZFPM2 ZHX3 ZIC1 ZKSCAN5 ZMAT4 ZMIZ2 ZMPSTE24 ZNF112 ZNF12 ZNF136 ZNF154 ZNF165 ZNF185 ZNF195 ZNF226 ZNF235 ZNF248 ZNF280B ZNF292 ZNF33B ZNF34 ZNF385D ZNF395 ZNF440 ZNF442 ZNF444 ZNF446 ZNF451 ZNF550 ZNF551 ZNF557 ZNF629 ZNF638 ZNF671 ZNF675 ZNF74 ZNF783 ZNF787 ZNF79 ZNF821 ZNHIT1 ZNHIT3 ZNRD2 ZSCAN32 ZWILCH
